Paper: PMC6485381
Source: Rummagene, which extracts columns of genes from supplementary tables. Genes are given as human symbols even where the study used another organism, and not in the table's order.

Column: NIHMS77608-supplement-Supplementary_Table_3.xlsx-3_2_Cox_PH_combined_cohort-Unnamed_1; NIHMS77608-supplement-Supplementary_Table_3.xlsx-3_5_Logistic_regression_combi-Unnamed_1
Caption: (C = 0.84 ± 0.06) (Extended Data Fig. 3 and Extended Data Fig. 4, **Supplementary Table 3**)
Genes (22): IDH2, RUNX1, NRAS, BCOR, TP53, SRSF2, JAK2, RAD21, TET2, PHF6, ASXL1, KMT2C, KRAS, U2AF1, KMT2D, PTPN11, IDH1, NF1, SF3B1, CBL, KDM6A, DNMT3A

Column: NIHMS77608-supplement-Supplementary_Table_3.xlsx-3_3_Cox_PH_DC-Unnamed_1; NIHMS77608-supplement-Supplementary_Table_3.xlsx-3_6_Logistic_regression_DC-Unnamed_1
Caption: (C = 0.84 ± 0.06) (Extended Data Fig. 3 and Extended Data Fig. 4, **Supplementary Table 3**)
Genes (19): IDH2, PTPN11, ASXL1, TET2, NF1, KRAS, CALR, TP53, SF3B1, RUNX1, JAK2, IDH1, DNMT3A, CBL, U2AF1, PHF6, SRSF2, KDM6A, KMT2C

Column: NIHMS77608-supplement-Supplementary_Table_2.xlsx-2_1_DC_ARCH-PD-Unnamed_8
Caption: age and was significantly higher in the pre-AML group relative to controls (Fig. 1b, **Supplementary Table 2**)
Genes (24): FLT3, CALR, TET2, KDM6A, JAK2, KIT, KMT2C, RUNX1, BCOR, CBL, SF3B1, PHF6, ASXL1, TP53, IDH1, U2AF1, DNMT3A, SRSF2, GATA2, NF1, KRAS, NRAS, IDH2, PTPN11

Column: NIHMS77608-supplement-Supplementary_Table_2.xlsx-2_2_VC_ARCH-PD-Unnamed_8
Caption: age and was significantly higher in the pre-AML group relative to controls (Fig. 1b, **Supplementary Table 2**)
Genes (21): PTPN11, DNMT3A, KMT2D, TET2, RUNX1, CEBPA, NF1, NRAS, JAK2, U2AF1, KMT2C, SRSF2, IDH2, BCOR, KRAS, ASXL1, IDH1, CBL, SF3B1, RAD21, TP53
